Paper: PMC7226473
Source: Rummagene, which extracts columns of genes from supplementary tables. Genes are given as human symbols even where the study used another organism, and not in the table's order.

Column: cancers-12-00972.nxml--Protein_Name
Caption: several studies in other cancers [18,19,20,21]. Indeed, genetic and pharmacological alterations of specific proteins (**Table 1**)  Representative list of genes/proteins that have been shown to cause “BRCAness” or HR defect in BRCA-proficient tumors when expression is lost or activity is inhibited. These deficiencies could be exploited as predictive biomarkers for precision treatment with PARP inhibitorsCDK1CDK12/13AXLKub5-Hera, RPRD1B, CREPTWEE1UCHL3BETPI3KCyclin D1AURKAHKMTCCDC6MEKHDACPAK1Androgen receptorTGFβ
Genes (9): AURKA, AXL, CCDC6, CDK1, HDAC9, MAP2K7, PAK1, UCHL3, WEE1
